Gene lists read by software from the paper's tables and supplementary files (Rummagene). Names were converted to human gene symbols, whatever the organism studied; row order is not kept.

Genes (704): A1BG, AAGAB, ABCA5, ABCB8, ABCG5, ABHD13, ABTB3, ACACB, ACVR1C, ADAMTS4, ADCY1, ADGRL3, AFDN, AFG2A, AGO1, AGO2, AGO3, AIRE, AKAP10, ALDOA, ALG1, ALKBH7, ALOX5AP, AMOTL1, ANKDD1A, ANKRD36, ANKRD42, AP1G1, APOLD1, AQR, ARFGAP1, ARHGAP18, ARHGAP29, ARHGAP44, ARHGEF7, ARNT, ARSB, ASPH, ATF7IP, ATG10, ATOH8, ATP1B4, ATP5MC1, ATP6AP2, ATP9A, AURKA, B3GALNT1, B4GALT6, BAZ1B, BCL2L13, BCL2L15, BHLHE22, BIRC6, BMP2, BNC2, BORCS7, BRAP, BRMS1L, BRPF3, BTBD10, BTBD19, C17orf75, C1orf216, C2CD4A, C6orf132, C6orf47, CAB39L, CABCOCO1, CACNB2, CAPZA1, CAPZA2, CASP2, CATSPERE, CBR1, CBX8, CCDC170, CCDC18, CCDC32, CCDC71L, CCN2, CCN4, CCNC, CCR9, CD28, CD55, CD59, CDC50B, CDH6, CDK6, CDS1, CFAP300, CFAP95, CFAP97D1, CFL1, CHD9, CHRNB3, CHRNE, CLIC5, CLINT1, CNDP1, CNEP1R1, CNGB3, CNKSR2, CNOT7, COG6, COL13A1, COQ7, CPSF7, CREB1, CRKL, CRNKL1, CSMD3, CSTPP1, CTAGE1, CTNNA3, CUX1, CXorf38, CYBB, CYREN, DBF4, DBT, DCAF12L1, DCAF8, DCDC2, DCP2, DCUN1D1, DDX60L, DENND11, DENND4C, DENND6A, DFFA, DGCR6L, DGKE, DGKH, DHRS13, DHX57, DKK1, DLG4, DNAAF10, DNAI7, DNAJB14, DNAJB5, DNAJC22, DNAJC25, DPH1, DPH6, DPYSL3, DSTYK, DTL, DUSP4, EEF2K, EFNA5, EID1, EIF3J, EIF4G3, ELAVL1, ELF1, ELK1, ELOVL6, ELP2, EMC3, EMX2, ENC1, ENTREP3, ERVMER34-1, EXO5, EXOSC2, FAHD2A, FAHD2B, FAM149A, FAM168B, FAM241A, FANCD2, FBXL16, FBXO10, FBXO31, FBXO48, FBXO9, FBXW7, FFAR4, FGD6, FHL2, FKBP1B, FMN1, FNBP1L, FOXI2, FOXJ3, FRAS1, FRMD4B, GABRG2, GAN, GARIN1A, GATAD1, GBF1, GBP4, GBP6, GCDH, GDPD2, GFI1, GFRA1, GGT1, GIGYF1, GJA9, GJD3, GK5, GLUL, GMCL1, GMEB1, GNB4, GNPNAT1, GNRHR, GOLGA2, GOLGA8A, GOLGA8B, GOLGA8N, GPATCH2L, GPR107, GPRASP3, GRK2, GRK3, GRM1, GRSF1, GTF2H5, GTF3C6, GTPBP10, H2BC5, H6PD, HAUS2, HEATR5A, HEMK1, HINFP, HIPK3, HNRNPUL1, HOMER1, HOOK3, HS3ST5, HSBP1, HSD17B12, HSP90AB1, HYPK, IBA57, IDS, IFI44L, IGDCC4, IGF1R, IKBKB, IKZF2, IKZF3, IL17RA, IL1RAP, INKA2, INSM1, IQCH, IRS4, ISCA2, ISY1, ITGA9, ITGB3, JAG2, JAKMIP3, KAT7, KAZN, KBTBD13, KBTBD2, KBTBD6, KCMF1, KCNA4, KCNK1, KCNK6, KCNMA1, KICS2, KLHL28, KLHL4, KLHL7, KRABD2, LAMA5, LARP4B, LBH, LDHB, LEMD3, LGR5, LILRA2, LIMCH1, LIMK2, LMLN, LONP2, LONRF1, LPAR1, LRATD1, LRCH3, LRPPRC, LRRC2, LRRTM1, LSM10, LUC7L2, LYAR, LYN, LYPD1, LYRM4, LYSMD4, MACC1, MAL2, MAP1B, MAP2K1, MAP3K13, MAP3K9, MAP7, MAPK1, MAPT, MASP2, MASTL, MATN1, MATN3, MBD5, MC2R, MCM4, MCM8, MCMDC2, MCTS1, MED13L, MED23, MED24, METTL2B, MIA3, MICU2, MIER3, MIGA1, MKKS, MLLT6, MMD2, MMP14, MMS22L, MOB4, MON1B, MPP2, MPST, MPZL1, MRNIP, MROH8, MSL1, MT1A, MTA3, MTMR10, MTR, MTURN, MYO9B, MYPN, NAV2, NCOA5, NDUFS2, NEBL, NEGR1, NEK9, NFASC, NFE2L1, NIFK, NKD1, NKX2-5, NLGN4X, NOL10, NOM1, NOTCH2, NPAP1, NPAT, NPHP1, NPNT, NR2C2, NR4A3, NRG1, NRIP1, NRXN3, NSG1, NSL1, NSUN3, NUDT12, NUDT3, NUFIP2, NUP50, NUS1, NWD1, NXF1, NXNL1, OLR1, ONECUT2, ORAI2, ORC6, OXA1L, PABPC1L2A, PABPC1L2B, PAFAH1B1, PAGR1, PARVB, PATE2, PAX3, PBX2, PDCD10, PDCD11, PDE5A, PDE8A, PDGFD, PELI1, PGR, PHF12, PHF2, PHF20L1, PHF3, PIAS2, PIGX, PITPNB, PIWIL1, PKNOX1, PLA2G12A, PLA2G5, PLAAT3, PLCH1, PLEK2, PLEKHA8, PLRG1, PM20D2, PMEPA1, POC1A, POLD3, POLR1D, POLR3E, POM121C, POU2F2, PPL, PPM1L, PPP1R17, PPP2R5D, PPP3CC, PPP6R1, PRB1, PRB2, PRDM2, PRDM7, PRKCA, PRPF38A, PRR14L, PRR23A, PRRT3, PSAT1, PSD3, PSD4, PSMD11, PTGER3, PTPN14, PUM2, PVR, QRSL1, RAB21, RABAC1, RABIF, RAD50, RAD51, RAD54B, RALGDS, RAP1GAP2, RAVER2, RBBP4, RBM41, REL, REST, RGL1, RGS6, RGS9BP, RGSL1, RIC8B, RMND5A, RNF115, RNF125, RNF2, RNF213, RNF217, RNF222, RNMT, ROMO1, RORA, RPAP2, RRH, RSAD1, RTF1, RUNX2, SACK1D, SACK1F, SAMD4A, SAMTOR, SAP18, SDC2, SDCCAG8, SELENOF, SERPINA4, SETD7, SF1, SF3A3, SFXN5, SGCD, SGSH, SH2B1, SH2D5, SH3BP2, SH3BP4, SH3PXD2A, SH3PXD2B, SH3TC2, SHE, SHROOM1, SIGLEC9, SIPA1L2, SIRT1, SIX3, SKA3, SKAP2, SKP2, SLC10A2, SLC16A10, SLC1A5, SLC22A3, SLC24A2, SLC25A33, SLC2A14, SLC2A3, SLC30A8, SLC35B4, SLC35E1, SLC36A4, SLC38A7, SLC41A1, SLC6A5, SLCO1B3, SLCO3A1, SLFN5, SLMAP, SMAD5, SMAGP, SMG1, SMG7, SMIM7, SMUG1, SNRK, SNTB1, SNUPN, SNX20, SORL1, SOWAHD, SOX10, SOX7, SPAG7, SPATA31D3, SPATA31D4, SPATS2, SPIB, SPN, SPOP, SPOPL, SPPL2A, SPRING1, SPTLC2, SRARP, SRSF7, SS18, SSRP1, ST3GAL1, STAT5A, STC2, STEAP3, STK17A, SUMF2, TAB3, TAF5L, TANC2, TARDBP, TARS2, TBX21, TCEANC2, TCF23, TCP11L2, TDRD10, TENT4B, TERF2IP, TEX22, TGFBR3, TGM2, THAP5, THOC1, TIA1, TIAM1, TIMM8A, TIRAP, TK1, TK2, TLNRD1, TLR2, TM9SF1, TMCC2, TMED5, TMED7, TMEM106B, TMEM151B, TMEM191B, TMEM191C, TMEM250, TMEM268, TMEM87A, TMIGD2, TMOD2, TMTC3, TNFRSF9, TNFSF4, TNPO1, TNRC6B, TOP2A, TOR1AIP2, TPRG1L, TRAF3, TRDN, TRIB1, TRIM13, TRIP11, TRMT10B, TRUB2, TSC22D1, TSC22D3, TSHR, TSPAN5, TTLL12, TTR, TTYH3, TXNDC16, UBE2D2, UBE2G2, UBE2H, UBP1, UBQLN4, UBR3, UBXN7, UNC13B, UQCRB, USH1G, USHBP1, USP37, USP46, UTP23, UTP25, VAMP4, VAPA, VDR, VEPH1, VEZT, VHL, VSTM4, WASHC2A, WDR20, WDR33, WDR76, WDTC1, WNK4, XPO4, YAE1, YARS1, YIPF4, YPEL2, ZBTB20, ZBTB43, ZBTB5, ZC3H13, ZC3HC1, ZCCHC10, ZCCHC17, ZDHHC15, ZFAND5, ZFP1, ZFP14, ZFYVE26, ZNF106, ZNF160, ZNF260, ZNF264, ZNF273, ZNF287, ZNF333, ZNF347, ZNF354B, ZNF384, ZNF439, ZNF484, ZNF487, ZNF527, ZNF554, ZNF557, ZNF589, ZNF597, ZNF621, ZNF678, ZNF691, ZNF697, ZNF708, ZNF814, ZNF827, ZNG1A, ZNG1B, ZNG1E, ZNRF3, ZSCAN2
Column: 12967_2024_5876_MOESM7_ESM.xlsx-hsa-miR-4639-3p-Unnamed_2

Genes (303): AAGAB, ABCB8, ABCG5, ABHD13, ABTB3, ACACB, AFG2A, AGO1, AGO2, AIRE, AKAP10, AMOTL1, ANKRD42, AP1G1, APOLD1, ARFGAP1, ARHGAP18, ARHGEF7, ARSB, ASPH, ATP6AP2, AURKA, B4GALT6, BCL2L13, BCL2L15, BIRC6, BMP2, BNC2, BRPF3, BTBD10, C2CD4A, C6orf47, CAB39L, CACNB2, CAPZA1, CASP2, CBR1, CBX8, CCNC, CCR9, CD28, CD59, CDC50B, CDH6, CDK6, CFAP95, CHRNB3, CLIC5, CLINT1, CNEP1R1, CNGB3, COQ7, CPSF7, CREB1, CSTPP1, CTAGE1, CTNNA3, CYBB, DCAF12L1, DCAF8, DCP2, DCUN1D1, DGKE, DHRS13, DKK1, DNAJB5, DNAJC22, DNAJC25, DPH1, DUSP4, EFNA5, EIF3J, EIF4G3, ELAVL1, ELOVL6, EMX2, ENC1, EXOSC2, FAM149A, FBXO31, FBXO48, FBXO9, FBXW7, FFAR4, FGD6, FKBP1B, FMN1, FNBP1L, FRAS1, FRMD4B, GBP4, GCDH, GDPD2, GFI1, GFRA1, GLUL, GNRHR, GOLGA8A, GOLGA8B, GRM1, GTF2H5, HEMK1, HIPK3, HOMER1, HSBP1, IFI44L, IGDCC4, IL1RAP, INSM1, ITGA9, ITGB3, JAG2, KBTBD2, KCNK1, LARP4B, LEMD3, LGR5, LRRC2, LRRTM1, LYPD1, LYSMD4, MACC1, MAL2, MAP1B, MAP2K1, MAP3K9, MAP7, MAPT, MASTL, MATN1, MBD5, MED13L, MED24, METTL2B, MIA3, MLLT6, MMD2, MMP14, MPP2, MPST, MPZL1, MSL1, MTR, NAV2, NCOA5, NEGR1, NEK9, NFASC, NKD1, NKX2-5, NLGN4X, NPAT, NPNT, NR2C2, NR4A3, NRG1, NRIP1, NRXN3, NUDT12, NUP50, NUS1, NWD1, NXF1, NXNL1, OLR1, ONECUT2, PAFAH1B1, PAX3, PDE5A, PDE8A, PDGFD, PGR, PHF2, PHF20L1, PKNOX1, PLEK2, PLEKHA8, PLRG1, PM20D2, POLD3, POLR1D, POM121C, PPM1L, PPP2R5D, PRB2, PRDM2, PRDM7, PRKCA, PSAT1, PSD3, PSMD11, PTGER3, PUM2, RABIF, RAD51, RAD54B, RALGDS, RAVER2, RBBP4, REST, RGSL1, RNF125, RNF217, RNMT, RORA, RRH, RSAD1, SAP18, SDC2, SETD7, SFXN5, SGCD, SGSH, SH2D5, SH3BP2, SH3BP4, SH3PXD2A, SH3PXD2B, SH3TC2, SHE, SHROOM1, SIPA1L2, SIX3, SKP2, SLC10A2, SLC30A8, SLC36A4, SLC6A5, SLCO3A1, SLMAP, SMG1, SMG7, SNRK, SNTB1, SNUPN, SOX10, SPTLC2, STEAP3, TANC2, TARDBP, TBX21, TCP11L2, TDRD10, TERF2IP, TGFBR3, TGM2, THAP5, TIA1, TIAM1, TMED5, TMED7, TMEM106B, TMEM151B, TMOD2, TMTC3, TNFRSF9, TNFSF4, TNPO1, TNRC6B, TRIB1, TSC22D1, TSC22D3, TSHR, TSPAN5, TXNDC16, UBE2H, UBP1, UBR3, UBXN7, UNC13B, UQCRB, USP37, USP46, UTP23, VAMP4, VDR, VHL, WDR20, WDR33, WDTC1, WNK4, XPO4, YPEL2, ZBTB20, ZBTB43, ZBTB5, ZC3HC1, ZCCHC17, ZFAND5, ZFYVE26, ZNF264, ZNF287, ZNF354B, ZNF484, ZNF527, ZNF589, ZNF597, ZNF678, ZNF691, ZNF697, ZNF827, ZNRF3, ZSCAN2
Column: 12967_2024_5876_MOESM7_ESM.xlsx-hsa-miR-4639-3p-Unnamed_6

Genes (54): ABHD13, AP1G1, ASPH, AURKA, B4GALT6, BIRC6, BTBD10, CAPZA1, CCNC, CD28, CLINT1, CNEP1R1, CREB1, CYBB, DCP2, DCUN1D1, EFNA5, EIF3J, FBXO48, FGD6, FRMD4B, GNRHR, GTF2H5, IFI44L, MACC1, NPAT, NRIP1, PAFAH1B1, PDE5A, POLD3, PUM2, RAD54B, RAVER2, RBBP4, REST, RORA, SLC36A4, SMG1, SNRK, TIA1, TMED5, TMEM106B, TMOD2, TNPO1, UBXN7, UQCRB, USP37, USP46, VAMP4, XPO4, ZBTB43, ZNF484, ZNF597, ZNF678
Column: 12967_2024_5876_MOESM7_ESM.xlsx-hsa-miR-4639-3p-Unnamed_14

Genes (250): AGMAT, AGPS, AIF1L, AK1, ALG6, ANO6, ARGFX, ARHGAP12, ARL4C, ARL5B, ASPRV1, ATP13A4, AUTS2, AXL, BDKRB2, C17orf78, CA7, CATSPERG, CAV2, CBX5, CCDC152, CCDC73, CCNL1, CCR7, CD3G, CD84, CDK6, CERT1, CHORDC1, CLDND1, CNKSR2, CNOT2, CNTLN, CNTNAP4, COMT, CRLS1, CTNND1, CTSH, CXCL13, CYB5D1, CYYR1, DBT, DCBLD2, DDX52, DEPDC5, DNAJB1, DNAJB4, DNALI1, DUSP5, DVL3, DYDC2, EBAG9, EEIG2, EFNB3, ENTREP2, ERAP2, FAM168A, FAM204A, FAM227A, FAM78A, FBXL2, FCHSD2, FGF12, FGF18, FGF5, FGFR2, FIBIN, FLVCR1, FRMPD4, FSD1L, FSTL3, FZD4, GABRA1, GDAP1L1, GEMIN5, GOLGA7, GPR143, GRIK1, HAPLN1, HBS1L, HFE, HIRIP3, HMGN2, HTR2A, IFNA2, IFNA21, IFNG, IGF2R, IL36G, INSIG1, IRF9, JMJD7-PLA2G4B, KANSL1, KCNA7, KCNB1, KCNJ12, KDM1B, KDSR, KIT, KLHDC9, KSR2, LCLAT1, LCORL, LGR5, LHFPL2, LOC728392, LPGAT1, LPP, LRRC38, LYSMD1, MAN1C1, MAN2B2, MAP2K4, MAP3K1, MARK1, MCTP1, MDGA2, MED21, MITF, MRPL35, NAA16, NCOA2, NELL1, NFYA, NIPSNAP3B, NOS1, NR5A2, NSUN5, NYAP1, OPN3, P2RY1, PCDH10, PDCD2, PDP2, PEX11A, PHF14, PHLPP2, PIAS2, PIK3C2A, PINX1, PLA2G4B, PMAIP1, POGK, POLR3B, PPAT, PRKAR2B, PRPF39, PTP4A2, PTPRK, PUS7, RAB1A, RAB3C, RAB6B, RANBP9, RCN1, REEP3, REPS2, RER1, RGMB, RNF121, RNF185, RNF24, ROM1, RORC, RPAIN, RPL27A, RRP15, RSL1D1, RSPO3, RTCB, RXRB, SAMD9L, SCN3B, SCN7A, SEC24A, SELENOP, SEMA3C, SH3KBP1, SH3RF3, SH3TC2, SIK3, SKIDA1, SKIL, SLC24A2, SLC25A31, SLC25A5, SLC26A4, SLC30A7, SLC34A2, SLC43A3, SLC7A2, SNTB2, SOX21, SPANXN5, SPCS2, SPRYD4, SPX, SRRM4, STX11, SULF1, SWT1, TBC1D8B, TBPL1, TGFBRAP1, THRB, TLK1, TMEM140, TMEM64, TMPRSS5, TNFSF14, TOMM22, TP53INP2, TRAF5, TRIL, TRIM9, TRMT11, TSLIG2, TTLL4, TWF1, TWSG1, TXNRD3, USP42, USP49, USP9X, VAMP3, VEPH1, VPS25, VPS26C, VPS39, VWA3A, WDR76, WDR89, WTAP, WWTR1, XPO7, YBX2, ZCCHC17, ZDHHC18, ZDHHC23, ZDHHC3, ZGRF1, ZMIZ1, ZNF441, ZNF451, ZNF501, ZNF507, ZNF559, ZNF623, ZNF652, ZSCAN29
Column: 12967_2024_5876_MOESM7_ESM.xlsx-hsa-miR-627-5p-hsa-miR-627-5p

Genes (646): ABRAXAS2, ACBD3, ADAM23, ADCYAP1, AGMAT, AGO1, AGO2, AGPS, AIF1L, AIFM1, AK1, AKAP7, AKR1D1, ALB, ALG6, AMOT, ANGEL1, ANKRD46, ANO6, ANTXR2, APH1A, ARGFX, ARHGAP12, ARID2, ARK2C, ARL4C, ARL5B, ASH1L, ASPRV1, ATP13A4, ATP5F1A, ATP6V1C2, ATP9A, ATXN7L3B, AUTS2, AXL, AZI2, B4GALT4, BATF, BBX, BCL3, BDKRB2, BDP1, BET1, BEX4, BIVM, BLTP1, BRCC3, BTF3L4, BTG2, C17orf78, C7, C8orf34, CA7, CACHD1, CACUL1, CARNMT1, CATSPERG, CAV2, CBX5, CBX8, CCDC152, CCDC73, CCDC88A, CCL22, CCNL1, CCNY, CCR7, CD1D, CD3G, CD4, CD84, CDC42SE1, CDH2, CDK6, CDKAL1, CDX2, CEBPA, CEBPG, CENPN, CEP350, CEP43, CERT1, CFAP97D1, CHGA, CHORDC1, CHST2, CKAP2L, CLDND1, CLIC4, CLIC6, CLIP3, CNKSR2, CNOT2, CNTLN, CNTNAP4, COL15A1, COMT, COQ10B, CORO2A, COX6B1, CRLS1, CSMD3, CSNK1A1, CSRP1, CTCF, CTNNB1, CTNND1, CTSB, CTSH, CUL4A, CUX2, CXCL13, CYB561A3, CYB5D1, CYP3A4, CYP51A1, CYTIP, CYYR1, DAAM2, DBT, DCBLD2, DDX52, DEPDC1, DEPDC5, DLGAP4, DNAJB1, DNAJB4, DNAJC16, DNALI1, DNMT3A, DSCAML1, DUSP5, DVL3, DYDC2, E2F4, EBAG9, ECHDC1, EED, EEIG2, EFCAB14, EFNB2, EFNB3, EID2B, EIF2AK1, ELF1, ELFN2, ELOC, ENC1, ENTPD4, ENTREP2, EPHA7, ERAP1, ERAP2, ERBB4, ERG, ERP44, ERRFI1, ESCO2, ETS1, ETV1, FAM168A, FAM204A, FAM227A, FAM43A, FAM76B, FAM78A, FBXL2, FCHSD2, FGF12, FGF18, FGF5, FGFR2, FHIP2A, FIBIN, FLRT3, FLVCR1, FOS, FOSL2, FRMPD4, FSD1L, FSTL3, FTL, FZD4, GABRA1, GARIN5B, GATA6, GDAP1L1, GEMIN4, GEMIN5, GLO1, GLRX5, GNAO1, GOLGA7, GOLT1B, GPR143, GRIA4, GRIK1, GRK5, HACD3, HAPLN1, HAX1, HBS1L, HECTD1, HEY1, HFE, HIPK3, HIRIP3, HMGN2, HNF4A, HNRNPD, HNRNPK, HOXA7, HPN, HS6ST2, HSBP1, HSPA1B, HTR2A, ICOSLG, IER3IP1, IFI44L, IFNA2, IFNA21, IFNG, IGF2R, IGFBPL1, IL36G, INSIG1, INTS2, IPPK, IRF9, JMJD1C, JMJD7-PLA2G4B, JPH1, JPH4, KANSL1, KCNA7, KCNB1, KCNC4, KCNH5, KCNJ12, KCNK13, KDM1B, KDM3A, KDSR, KIAA0232, KIF2A, KIF5B, KIT, KLF12, KLHDC9, KLHL12, KLHL28, KLHL29, KMT2C, KMT5A, KNSTRN, KRT80, KSR2, LCLAT1, LCORL, LDB1, LDLRAD2, LEPR, LETMD1, LGR5, LHFPL2, LIN28A, LOC102723655, LOC728392, LPGAT1, LPP, LRIG2, LRRC38, LSAMP, LUZP1, LYPD6, LYSMD1, MACO1, MAN1C1, MAN2B2, MAP2K1, MAP2K4, MAP3K1, MAPK1, MARK1, MCTP1, MDGA2, MDH1, MED21, MEF2D, METRN, METTL9, MFSD2A, MFSD6, MGA, MIER3, MITF, MKNK2, MMACHC, MNT, MRFAP1, MRPL35, MSL2, MSRB1, MTMR4, MYD88, NAA16, NAGPA, NANOG, NAV1, NCOA2, NDUFA5, NELL1, NFIA, NFIB, NFYA, NIPSNAP3B, NKIRAS1, NKX6-1, NOS1, NOVA1, NPPB, NPTX1, NR3C1, NR5A2, NREP, NRXN1, NRXN3, NSUN5, NTRK3, NUCKS1, NUP160, NUTM2E, NYAP1, OCIAD1, ODR4, OGFRL1, OGT, OLFM3, OPN3, OTUD4, OTX2, OXA1L, P2RY1, P3H2, PAFAH1B2, PAG1, PAIP2, PCDH10, PCDH7, PCDHAC1, PCNX3, PDCD2, PDE4B, PDP2, PDZD9, PEX11A, PHACTR4, PHF14, PHF5A, PHLPP2, PIAS2, PIK3C2A, PINX1, PJA2, PKIA, PLA2G4B, PLCG1, PLD5, PLEKHH1, PLPPR4, PMAIP1, PMP22, POC5, POGK, POLR3B, POLR3F, POLR3G, POU2F2, PPA1, PPARG, PPAT, PPP1CB, PPP1R16B, PPP4R3A, PRDM2, PRKAR2B, PRPF39, PSIP1, PSMD5, PSME4, PTBP3, PTGER3, PTP4A2, PTPN4, PTPRB, PTPRK, PUS7, QKI, RAB1A, RAB3C, RAB6B, RAB7A, RAB8B, RABGAP1, RAN, RANBP9, RB1CC1, RBM12, RBM20, RCN1, REEP3, REPS2, RER1, RFX7, RGMB, RGS1, RHOQ, RIMBP2, RIMKLA, RIMS1, RNF121, RNF146, RNF185, RNF24, ROM1, RORC, RPAIN, RPAP2, RPL27A, RPL37A, RPL7L1, RPS16, RPS6KB1, RRP15, RSL1D1, RSPO3, RTCB, RUSC2, RXRB, SAMD4A, SAMD9L, SAR1A, SASH1, SCN3B, SCN7A, SCUBE3, SDHD, SEC24A, SECISBP2L, SELENOP, SEMA3C, SEPHS1, SEPTIN3, SEPTIN4, SERPINB8, SERPING1, SETD5, SGMS2, SH3KBP1, SH3RF1, SH3RF3, SH3TC2, SHMT2, SIK3, SKIC8, SKIDA1, SKIL, SLAIN1, SLC17A2, SLC24A2, SLC24A3, SLC25A31, SLC25A5, SLC26A4, SLC30A7, SLC34A2, SLC38A2, SLC40A1, SLC43A3, SLC7A2, SLFN5, SLITRK6, SMARCA4, SMARCB1, SMARCC1, SMARCC2, SMARCD1, SNN, SNRNP40, SNRPB, SNRPD2, SNTB2, SNX4, SOBP, SOCS2, SOSTDC1, SOX11, SOX21, SP1, SPANXN5, SPARCL1, SPCS2, SPI1, SPOCK3, SPPL3, SPRYD4, SPTBN1, SPTLC2, SPX, SQSTM1, SRGN, SRPK2, SRRM4, ST18, ST3GAL2, ST6GAL1, STAT1, STOX2, STRN, STX11, STXBP1, SULF1, SURF4, SWT1, SYNPO2, TAF1, TANC2, TAOK2, TBC1D22B, TBC1D5, TBC1D8B, TBCB, TBL1X, TBPL1, TCERG1, TCF12, TENM4, TFAP2A, TFRC, TGFBR3, TGFBRAP1, THRB, TIGAR, TIPRL, TLK1, TLK2, TM9SF3, TMEM140, TMEM64, TMEM65, TMEM98, TMPRSS5, TMX4, TNFSF14, TNPO1, TNRC6A, TNRC6C, TOMM22, TOPORS, TP53INP2, TP53TG3, TP53TG3B, TP53TG3D, TP53TG3F, TPM3, TRAF5, TRAFD1, TRIL, TRIM9, TRMT11, TRUB1, TSC1, TSLIG2, TTLL4, TWF1, TWIST1, TWSG1, TXNIP, UBA2, UBE2D3, UBE2E2, UBE4A, UBN2, UBTD2, UCK1, UHRF2, UQCRC2, USF3, USP15, USP38, USP42, USP49, USP9X, UST, VAMP3, VEPH1, VLDLR, VPS25, VPS26C, VPS39, VPS54, VWA3A, VXN, WDR76, WDR89, WEE1, WIPF2, WTAP, WWTR1, XPO6, XPO7, YBX2, YWHAG, ZBTB34, ZC3H7A, ZCCHC17, ZCCHC2, ZDHHC17, ZDHHC18, ZDHHC23, ZDHHC3, ZDHHC5, ZFAND6, ZFP36L1, ZGRF1, ZIC5, ZMIZ1, ZNF12, ZNF236, ZNF410, ZNF423, ZNF441, ZNF451, ZNF501, ZNF507, ZNF548, ZNF559, ZNF623, ZNF652, ZSCAN12, ZSCAN29, ZSWIM5, ZYG11A, ZZZ3
Column: 12967_2024_5876_MOESM7_ESM.xlsx-hsa-miR-627-5p-Unnamed_2

Genes (225): AGMAT, AGPS, AIF1L, AK1, ALG6, ANO6, ARGFX, ARHGAP12, ARL4C, ARL5B, ASPRV1, AUTS2, AXL, BDKRB2, C17orf78, CA7, CAV2, CBX5, CCDC152, CCDC73, CCNL1, CCR7, CD84, CDK6, CERT1, CHORDC1, CLDND1, CNKSR2, CNOT2, CNTLN, COMT, CRLS1, CTNND1, CTSH, CXCL13, CYB5D1, CYYR1, DBT, DCBLD2, DDX52, DEPDC5, DNAJB1, DNAJB4, DNALI1, DUSP5, DVL3, DYDC2, EBAG9, EEIG2, EFNB3, ENTREP2, ERAP2, FAM168A, FAM227A, FAM78A, FBXL2, FCHSD2, FGF12, FGF18, FGF5, FGFR2, FIBIN, FLVCR1, FRMPD4, FSD1L, FSTL3, FZD4, GABRA1, GDAP1L1, GEMIN5, GOLGA7, GPR143, HAPLN1, HBS1L, HFE, HIRIP3, HMGN2, HTR2A, IFNA2, IFNA21, IFNG, IGF2R, INSIG1, IRF9, JMJD7-PLA2G4B, KANSL1, KCNA7, KCNB1, KCNJ12, KDSR, KIT, KLHDC9, KSR2, LCLAT1, LCORL, LGR5, LHFPL2, LPGAT1, LPP, LRRC38, LYSMD1, MAN1C1, MAN2B2, MAP2K4, MAP3K1, MARK1, MCTP1, MDGA2, MED21, MITF, MRPL35, NAA16, NCOA2, NELL1, NFYA, NIPSNAP3B, NR5A2, NSUN5, OPN3, P2RY1, PCDH10, PDCD2, PDP2, PEX11A, PHF14, PHLPP2, PIAS2, PIK3C2A, PINX1, PLA2G4B, PMAIP1, POGK, POLR3B, PRKAR2B, PRPF39, PTP4A2, PTPRK, PUS7, RAB1A, RAB3C, RAB6B, RANBP9, RCN1, REEP3, REPS2, RER1, RGMB, RNF121, RNF185, RNF24, ROM1, RORC, RPAIN, RPL27A, RRP15, RSL1D1, RSPO3, RXRB, SAMD9L, SCN3B, SCN7A, SEC24A, SEMA3C, SH3KBP1, SH3RF3, SH3TC2, SKIL, SLC25A31, SLC25A5, SLC26A4, SLC30A7, SLC34A2, SLC43A3, SLC7A2, SNTB2, SOX21, SPANXN5, SPCS2, SPRYD4, STX11, SULF1, TBC1D8B, TBPL1, TGFBRAP1, THRB, TLK1, TMEM140, TMEM64, TMPRSS5, TNFSF14, TOMM22, TP53INP2, TRAF5, TRIM9, TRMT11, TSLIG2, TTLL4, TWF1, TWSG1, USP42, USP49, USP9X, VAMP3, VEPH1, VPS25, VPS39, VWA3A, WDR76, WTAP, WWTR1, XPO7, YBX2, ZCCHC17, ZDHHC18, ZDHHC23, ZDHHC3, ZMIZ1, ZNF441, ZNF451, ZNF501, ZNF507, ZNF559, ZNF623, ZNF652, ZSCAN29
Column: 12967_2024_5876_MOESM7_ESM.xlsx-hsa-miR-627-5p-Unnamed_7

Genes (8): ASPRV1, FSTL3, KLHDC9, ROM1, SH3RF3, TMPRSS5, TRIM9, WWTR1
Column: 12967_2024_5876_MOESM7_ESM.xlsx-hsa-miR-627-5p-Unnamed_14

Paper: PMC11577717 (part 9 of 12)
